Source: Rummagene, which extracts columns of genes from supplementary tables. Genes are given as human symbols even where the study used another organism, and not in the table's order.

Genes (275): ADAM11 PDCD2L MYOM3 MAP1B SF3A1 GALNT18 TOP3B GSTK1 MUC5B NMUR2 NRAS TET1 MTA2 NALCN DNAI1 STRIP2 ZRSR2 DOCK2 KDR CADPS BRINP3 NF1 KCNU1 DYSF RNF213 PKD2L1 DNMT3B SMC1A TLCD3B PTPRN SLC38A12 VCAN GIGYF2 EED FREM2 EGFR ZNF687 KDM6A BICRAL CEBPA SLC12A3 GRIK4 MAP2 KRAS TET2 SEMA3A PLEKHH1 RUNX1 WAC PTCH1 MUC16 MEFV FLRT2 SI DDR2 LRIT1 CCDC180 MTUS2 TTBK1 LNX1 TYK2 GRIK2 CECR2 ALPK3 ADCY5 CDKN1B NLRC4 EDIL3 CACNA1G LRP1B KRT79 SF3B1 CMYA5 KCNA4 PHF6 CACNA1E MET LRBA ILDR1 GATA2 SPEN TRPM3 KIF2B ASXL1 OR11H12 PSME4 FMC1-LUC7L2 FOXP1 STC2 ITPR3 NPM1 ATG16L1 RAD21 GATA1 TRA2B RIMS1 CNTN5 TCEAL3 XIRP1 ELANE ZBTB33 PRPF40B CBFB DSCAM DDX11 SF1 BSN CELSR3 TMEM255B SMC3 SMG1 PCDHA13 BOD1L1 HECW1 KCNK13 JAK2 CALR FKBP8 GPR183 DEUP1 KCNQ2 STAG3 KANSL1 HIVEP1 LIAT1 OR13H1 PCDHB1 UNC5B U2AF2 P2RY2 U2AF1 DNAH5 DNAH9 PDGFRA CROCC RIPOR1 COL12A1 PRAMEF2 SHROOM2 SCN1A PRPF8 CACNA2D3 MROH5 CTCF DCHS2 CLEC18B COL5A3 LRRC4 BRAF PPP1R3A DYNC2H1 SCML2 CSF1R RUNX1T1 PKD1L2 HYDIN SAXO2 MEGF8 NTRK3 GJB3 DIS3 SETBP1 TNC MYO5B ABTB1 THRAP3 PCDHA6 PLCE1 FRYL FANCA DNMT3A KMT2D MYH4 DRD2 RB1 ZC3H18 CHD4 ATP10B SHC1 ATP2B3 ADGRG4 MED12 CNTNAP4 KCNT1 SLC39A5 GBP4 PTEN CD74 GRID1 ANK2 NRXN3 KIT MAGI2 KDM3B NR2E1 NAV1 SYT15 PHACTR1 DLC1 PKHD1L1 DST C5 DCLK1 IDH2 SCAF8 SCARB1 OR8B12 GNAS RYR1 RFC3 MTMR8 CUL1 STAG2 GAS6 TUBA3C IKZF4 BCOR CBL PRP4K SYNGAP1 STRN SUZ12 TP53 SRSF2 FAM47A SPEG CADM2 RYR3 WT1 KRT19 ETV6 APOB R3HCC1L SEMA4A IDH1 PTPRT GRM8 KSR2 CSMD1 VARS2 ABCG2 AKAP13 CSMD3 NCOR1 KMT2C FLG STAG1 CRISPLD1 BMPER IQCN EZH2 CCDC186 PTPN11 GRM3 KCNH2 ARAP2 MYC CDH1 PKHD1 RBBP4 FLT1 HNRNPK E2F8 GNB1 CACNA1B JAK1 FLT3 MYOC USP9X JAK3 CUEDC1 PHIP DDX41 HMCN1 EPHA10
Column: NIHMS815232-supplement-3.xlsx-Sheet1-Supplementary_Table_1_Recurrently_mutated_genes_in_AML_and_MDS
Caption: of 285 recurrently mutated MDS and AML genes (RMG panel including all coding exons; **Supplementary Table 1**)

Genes (278): PKD1L2 FOXP1 SF1 FREM2 SMC3 LIAT1 KMT2D TMEM255B JAK1 DEUP1 RAD21 SCML2 LRRC4 EPHA10 FLT3 PCDHA13 SHROOM2 E2F8 SCARB1 WAC MYO5B MED12 SMG1 KRAS MET DNAI1 GBP4 SF3B1 STRIP2 SMC1A GRM3 NPM1 FRYL PSME4 PKHD1 KDM6A RNF213 TNC R3HCC1L AKAP13 GRIK4 NRAS RIPOR1 CACNA1G OR11H12 ALPK3 EED DLC1 KIT SUZ12 PRPF40B RBBP4 CBFB ZRSR2 STAG3 RYR3 DDR2 EPPK1 HNRNPK TYK2 BRINP3 SHC1 STRN CD74 FAM47A TTBK1 PHF6 MAGI2 SCAF8 BOD1L1 RIMS1 DSCAM ILDR1 GNB1 KIF2B SLC12A3 GRID1 CLEC18B CRISPLD1 TP53 PTPRT DCHS2 DDX11 DYSF NR2E1 SCN1A XIRP1 TET2 DNMT3A DNMT3B MYC DNAH5 NMUR2 HECW1 GJB3 BICRAL KCNT1 WT1 TLCD3B GATA2 GNAS ELANE ADAM11 CSMD1 NCOR1 TRPM3 LRBA MYOM3 FANCA NALCN PTPRN PHIP COL12A1 NAV1 CTCF SLC39A5 CSF1R ZBTB33 PTEN TUBA3C THRAP3 RYR1 CNTN5 ADCY5 KRT79 OR13H1 SPEN KSR2 PHACTR1 PLCE1 CROCC PCDHB1 FKBP8 LNX1 KCNA4 DIS3 MEFV IQCN GALNT18 USP9X NRXN3 PTCH1 TCEAL6 CECR2 EZH2 C5 MAP1B CADPS BRAF APOB ABCG2 ATG16L1 CADM2 DCLK1 MUC5B MTA2 VARS2 GIGYF2 TRA2B CEBPA GSTK1 LRIT1 CACNA2D3 KRT19 CHD4 HMCN1 CELSR3 GATA1 DST DRD2 IKZF4 MTUS2 CALR FLG SF3A1 GAS6 UNC5B RUNX1 CDH1 ARAP2 ASXL1 MEGF8 HIVEP1 EGFR ADGRG4 GRIK2 CBL KDM3B CACNA1E NTRK3 KCNH2 NF1 PPP1R3A FLRT2 STC2 LUC7L2 TET1 CDKN1B ANK2 FCGBP STAG1 U2AF2 MAP2 SAXO2 SPEG SLC38A12 MYOC KCNQ2 COL5A3 HYDIN KDR OR8B12 KANSL1 BSN DYNC2H1 MROH5 STAG2 GPR183 P2RY2 SETBP1 KCNK13 RUNX1T1 PDGFRA TOP3B U2AF1 IDH1 DDX41 CCDC186 CSMD3 MYH4 PRAMEF2 BCOR SEMA3A CMYA5 MUC16 SYNGAP1 ABTB1 RB1 TCEAL3 PKD2L1 PTPN11 CUEDC1 PLEKHH1 LRP1B CACNA1B PKHD1L1 NLRC4 SYT15 CCDC180 IDH2 JAK3 PRPF8 ETV6 ATP2B3 FLT1 SI DNAH9 BMPER MTMR8 VCAN RFC3 PRP4K DOCK2 PCDHA6 ZNF687 ATP10B SRSF2 EDIL3 CNTNAP4 KCNU1 JAK2 ZC3H18 CUL1 KMT2C ITPR3 GRM8 PDCD2L SEMA4A
Column: NIHMS815232-supplement-3.xlsx-Sheet1-Unnamed_1
Caption: of 285 recurrently mutated MDS and AML genes (RMG panel including all coding exons; **Supplementary Table 1**)

Genes (247): SPMIP5 CACNA1S CCN4 RNF17 PSG9 MAP3K20 C4orf17 IHO1 ATP6V1C2 NWD1 ETV6 PKHD1 TLCD3B HTRA4 SPACA7 ERICH6B CTLA4 SNX18 LHX6 KANSL1 STC2 NPM1 GRK7 SLC25A21 NRAS ADAMTS4 DRD2 RUNX1 HELB WDR45 MYMK RASA3 MAGEC3 ZNF827 KBTBD11 BICD2 KCNQ3 KCNJ9 LILRB1 FBXL14 NECTIN2 SMARCA1 NF1 LRP1B ASXL1 MECOM ZBTB33 PCDHAC1 APOB NLRP8 KALRN CYP4F11 KRAS TXNDC12 MYO18B GIGYF2 S1PR2 RPUSD3 CCT4 ATG2A PLCE1 SUPT6H MATN2 FNDC7 NELFE SHROOM2 RIC8B ASTN1 CD1C DDX41 DNASE1L1 CHST14 DNAJC10 PTPRZ1 COQ10A ZNF337 CDH12 SPINK7 PBX3 ZRSR2 TRIP4 TBXA2R DRC10 SMARCAD1 VAV2 HPX NRXN3 KHSRP CACNA1B MAPK8IP3 U2AF1 IMPG1 PCDHGC4 ARID1B CNTNAP4 DEUP1 RNF10 XKR4 GRIK2 RELN B4GALNT4 CPNE5 FER1L5 HCFC1 TET2 DNMT3A KRT33B FREM1 SLC52A1 RPS15 TECTB RYR1 EXTL1 MAGI2 EYA4 ATAD3A LIG4 BCOR SLC25A23 VSTM2A DNAH3 MYO5A DNAH7 KMT2A PLOD2 GPR65 STAG2 ZC3H18 SLIT2 LRTM1 EDNRA BOD1L1 MYH14 RAD21 ITSN2 AMH MIOS EFCAB12 KRTAP5-8 ZFPL1 CC2D1A CADPS ASNS RABL6 KRT73 LCN2 ETNK1 DNAI1 SLC30A8 UNC79 WDR49 IDH2 COL12A1 CHIA ADGRB3 MEGF11 COL5A3 UGT2B10 AASDHPPT SLC43A3 MTCH1 SUDS3 E2F8 RGS11 ARFGEF3 KIAA1549L PHF6 NR1H2 VPS13D TMCO5A CSMD1 GPATCH4 KMT2C WT1 SLC5A8 NTRK3 IL12RB1 UNC50 SPTB ATP6V1G1 TP53 HMCN1 CPXM1 RAB9A CEBPA GALNT18 UNKL TCEAL6 KDM6A SORBS2 SLC4A1 EZH2 CALD1 NEDD4 KATNIP PCF11 ARSG IDH1 SULF1 ITGAV PYGL MROH2B JPH1 ERCC8 NELL2 DGKK FAM227B CADM2 PRAG1 SRSF2 MUC5B JAK2 FRMPD3 SYBU MYOM3 CELA2A SAMD9L ATP4B CBL ZBTB41 PPEF1 PDZRN3 CLASP2 UGT2B17 SLC34A3 WASHC5 ABCD2 ING1 RYR2 EBF2 PTPRK SLC27A2 AGAP3 ZNF728 UNC80 FLT3 OBSCN CNTN5 EPPK1 FLT1 ZNF81 RUNX1T1 GRID1 SCML1 DNAH9 NLRP4 CACNA1H
Column: NIHMS815232-supplement-6.xlsx-Sheet1-Unnamed_11
Caption: highly concordant with previous studies of patients with MDS and AML (Figure 1A and **Supplementary Table 4**)

Genes (243): SLC43A3 PLOD2 ASTN1 SLC25A21 UNC50 HELB KRT73 SPTB NELFE PCDHAC1 IDH2 AGAP3 CD1C HMCN1 LILRB1 HTRA4 CEBPA CNTN5 BCOR ETV6 ATAD3A PTPRK CELA2A PDZRN3 LCN2 CPXM1 ZC3H18 ASNS TET2 TBXA2R PKHD1 AMH NRXN3 PBX3 ING1 DNAJC10 ARFGEF3 ARSG TMCO5A SUPT6H CSMD1 COQ10A SRSF2 SLC4A1 APOB KALRN MAGEC3 ARID1B CACNA1S FBXL14 ATP6V1G1 RYR1 CBL GIGYF2 KMT2C SMARCA1 UNC80 ZBTB41 EYA4 EFCAB12 STAG2 KMT2A PTPRZ1 RYR2 SHROOM2 FREM1 FLT3 SPINK7 ZBTB33 SORBS2 LIG4 CYP4F11 EDNRA GRK7 ZNF728 S1PR2 ZNF81 MROH2B ITGAV MIOS CADM2 RUNX1T1 NLRP4 FNDC7 ATP4B SULF1 TXNDC12 SLC34A3 MAGI2 B4GALNT4 RAB9A WASHC5 ATG2A BOD1L1 HPX KCNJ9 NELL2 MEGF11 VSTM2A MYH14 SCML1 RASA3 SPACA7 SLC5A8 KHSRP DNAI1 NTRK3 LHX6 KDM6A SPMIP5 GPR65 EBF2 RAD21 NRAS LRTM1 RNF17 PSG9 DDX41 ADGRB3 PCDHGC4 FRMPD3 ZRSR2 XKR4 CALD1 DNASE1L1 UNKL MAP3K20 RUNX1 CC2D1A VAV2 PCF11 SNX18 ETNK1 CHST14 SUDS3 GALNT18 RPUSD3 TRIP4 SLC52A1 COL5A3 NECTIN2 PPEF1 GRID1 JPH1 RNF10 MYMK IDH1 CADPS DNAH3 CHIA WDR45 EXTL1 CNTNAP4 RELN CDH12 CACNA1H SLIT2 CLASP2 PHF6 E2F8 GRIK2 NF1 MATN2 NPM1 WDR49 ATP6V1C2 EZH2 KCNQ3 CCN4 NWD1 COL12A1 KANSL1 ERCC8 FLT1 KBTBD11 ADAMTS4 ASXL1 KATNIP C4orf17 SYBU PYGL ZNF827 KRTAP5-8 ZNF337 WT1 UGT2B10 TECTB RGS11 KRT33B MYOM3 FER1L5 MYO18B RABL6 SMARCAD1 UGT2B17 ABCD2 KIAA1549L GPATCH4 MTCH1 UNC79 NR1H2 SLC25A23 PLCE1 CPNE5 TLCD3B MECOM HCFC1 NEDD4 CACNA1B STC2 RIC8B BICD2 MYO5A MUC5B U2AF1 DRC10 DNAH7 TP53 DRD2 DEUP1 ERICH6B OBSCN ITSN2 SLC30A8 ZFPL1 DNAH9 SAMD9L KRAS JAK2 IHO1 FAM227B SLC27A2 NLRP8 MAPK8IP3 CTLA4 LRP1B IL12RB1 CCT4 RPS15 IMPG1 DNMT3A AASDHPPT VPS13D
Column: NIHMS815232-supplement-6.xlsx-Sheet1-Unnamed_12
Caption: highly concordant with previous studies of patients with MDS and AML (Figure 1A and **Supplementary Table 4**)

Paper: PMC5382101
